Gene lists read by software from the paper's tables and supplementary files (Rummagene). Names were converted to human gene symbols, whatever the organism studied; row order is not kept.

Genes (34): AGO2 APC CCND1 CCNE1 CDKN2A CHD1 CTCF DEFB135 DGCR8 DNASE1 EGFR ERCC3 FRG1 GATA3 H2BC1 KMT2C KRAS KRTAP6-2 LURAP1L MAP3K1 MUC4 NKX3-1 OR2M4 OR51V1 OR6N1 PIK3R1 PPARG PTEN RB1 SOX4 TP53 TPX2 XPO5 ZNF285
Column: fonc-04-00113.nxml--Gene_symbol
Caption: of miRNA machinery genes has been found in a variety of human tumors (Table **3**)  Expression levels of microRNA machinery genes in human tumorsDroshaDGCR8XPO5DicerAGO2TRBP

Genes (7): CTCF GATA3 KMT2C MAP3K1 PIK3R1 PTEN TP53
Column: fonc-04-00113.nxml--Driver_gene
Caption: of miRNA machinery genes has been found in a variety of human tumors (Table **3**)  Expression levels of microRNA machinery genes in human tumorsDroshaDGCR8XPO5DicerAGO2TRBP

Paper: PMC4032885
